Gene lists read by software from the paper's tables and supplementary files (Rummagene). Names were converted to human gene symbols, whatever the organism studied; row order is not kept.

Genes (14): DHH, FOXL2, GATA4, INHBA, LHX9, NR0B1, OSR1, PPIG, RSPO1, SOX9, TAC1, TSPAN8, UPK3B, WNT4
Column: 12958_2025_Article_1377.nxml-Table_3-Gene

Paper: PMC11917015
